Paper: PMC12260517 (part 3 of 4)
Gene lists read by software from the paper's tables and supplementary files (Rummagene). Names were converted to human gene symbols, whatever the organism studied; row order is not kept.

Column: can-24-0044_supplementary_tables_suppst.xlsx-ST9B_BIN67_IPMS_interactions-Supplemental_Table_9B_High_confidence_SWI_SNF_interacting_proteins_identified_by_IP-MS_in_BIN67; can-24-0044_supplementary_tables_suppst.xlsx-ST9C_SCCOHT1_IPMS_interactions-Supplemental_Table_9C_High_confidence_SWI_SNF_interacting_proteins_identified_by_IP-MS_in_SCCOHT1; can-24-0044_supplementary_tables_suppst.xlsx-ST9D_COV434_IPMS_interactions-Supplemental_Table_9D_High_confidence_SWI_SNF_interacting_proteins_identified_by_IP-MS_in_COV434
Genes (5): ARID2, SMARCA4, SMARCB1, SMARCC1, SMARCE1

Column: can-24-0044_supplementary_tables_suppst.xlsx-ST9B_BIN67_IPMS_interactions-Unnamed_2
Genes (1112): AAAS, ABCA1, ABCC1, ABCD2, ABCD3, ACADVL, ACSL3, ACTB, ACTBL2, ACTC1, ACTG1, ACTL6A, ADAM10, ADAMTS12, ADAR, ADARB1, ADD1, ADGRL2, ADPGK, AFG3L2, AGGF1, AGK, AGTRAP, AHNAK, AIFM1, AKAP11, AKAP12, ALB, ALCAM, ALDOA, ALG8, ANO10, ANTXR2, ANXA1, ANXA2, ANXA4, AP2M1, APMAP, APOA1, APOD, APOE, APOL2, APOO, ARF4, ARF5, ARG1, ARHGAP9, ARHGDIA, ARHGEF10L, ARHGEF17, ARHGEF2, ARID1A, ARID1B, ARID2, ARL6IP5, ARL8B, ARLN, ASCC2, ASPH, ATAD3A, ATAD3C, ATL2, ATL3, ATP13A1, ATP1A1, ATP1B1, ATP1B3, ATP2A2, ATP2B4, ATP5F1A, ATP5F1B, ATP5F1C, ATP5F1D, ATP5ME, ATP5MF, ATP5MG, ATP5MK, ATP5PB, ATP5PD, ATP5PO, ATP6AP1, ATP6AP2, ATP6V0D1, ATR, AZGP1, B3GALT6, B3GAT3, B4GALNT1, BARX2, BAX, BCAM, BCAP31, BCLAF1, BCS1L, BGN, BICRA, BICRAL, BLMH, BMPR2, BPNT2, BRD7, BRD9, BRI3BP, BRIX1, BSG, BTBD7, C19orf44, C19orf81, C1QBP, C4A, CALML3, CALML5, CANX, CAPN1, CAPN7, CAPRIN1, CAPZA2, CASP14, CAV1, CAV2, CAVIN1, CAVIN4, CCDC137, CCDC152, CCDC166, CCDC47, CCT3, CCT6A, CD151, CD276, CD36, CD9, CDC42, CDC50A, CDS2, CDSN, CEND1, CENPF, CEP290, CFL2, CHCHD3, CHMP6, CILP, CISD1, CKAP4, CLPTM1, CLPTM1L, CLTC, CLU, CNIH4, CNKSR2, CNOT1, CNP, CNTNAP1, COA3, COL11A1, COL11A2, COL18A1, COL1A1, COL1A2, COL3A1, COL4A6, COL5A1, COL5A2, COL8A1, COLGALT1, COLGALT2, COPA, COX20, COX4I1, COX5A, COX5B, COX6B1, COX6C, COX7A2, COX7A2L, COX7C, COXFA4, CPD, CPT1A, CRISPLD1, CRNN, CRTAP, CRTC3, CSMD2, CSTA, CSTF1, CSTF2T, CSTF3, CTBP1, CTSD, CXADR, CYB5A, CYB5B, CYB5R1, CYB5R3, CYC1, CYP20A1, CYP51A1, DAD1, DAG1, DBN1, DCAKD, DCD, DDOST, DDRGK1, DDX1, DDX17, DDX21, DDX39A, DDX3X, DDX5, DECR1, DERL1, DGKH, DHCR7, DHRS7, DHX15, DHX30, DHX9, DLAT, DLD, DLST, DMKN, DNAH10, DNAJB11, DNAJC1, DNAJC10, DNAJC13, DNAJC19, DOLPP1, DPF1, DPF2, DPF3, DPM1, DPM3, DRC2, DSC1, DSC2, DSC3, DSG1, DSP, DSTYK, DYNC1H1, DYNLL1, DYSF, E2F8, EBP, EEF1G, EEF2, EFTUD2, EIF4A3, EIF6, ELAVL1, ELF2, ELMOD2, ELOVL1, ELOVL5, EMC1, EMC2, EMC3, EMC6, EMC7, EMC8, EMD, ENO1, EPCAM, EPHA2, EPHA4, EPHA5, EPHA7, EPHB4, EPHX1, EPPK1, ERBB2, ERGIC1, ERH, ERLIN1, ERLIN2, ERMP1, ESYT1, ESYT2, ETFDH, EXOC1, F11R, F5, FABP5, FADS2, FAF2, FAM162A, FAM20B, FAM234A, FAM3C, FAT4, FBL, FBXO34, FGD1, FGF2, FGF4, FH, FHIP1B, FKBP8, FLG, FLG2, FLNA, FMNL2, FNDC3B, FNIP2, FOXS1, FSCN1, FSTL4, FTCD, FUBP1, FUBP3, FUS, FUT8, FXR1, FYTTD1, G3BP1, G3BP2, GALNT2, GANAB, GAPDH, GCN1, GDAP1, GDPD1, GGCT, GHITM, GJA1, GLCCI1, GLDC, GLG1, GLIS2, GMDS, GNA13, GNAI2, GNAI3, GNAS, GNB1, GNB3, GNB4, GNG5, GOLIM4, GOSR1, GOSR2, GOT2, GP5, GPC4, GPD2, GPM6A, GPX8, GRM1, GTF2IRD2B, H1-5, H2AZ1, H2BC11, H2BC12, H2BC18, H3C15, H4C1, HACD3, HACL2, HADHA, HADHB, HAL, HAPLN1, HBA1, HBB, HBD, HCCS, HDAC11, HDHD5, HEATR1, HES2, HFE, HIC1, HIGD1A, HK1, HLA-A, HLA-C, HM13, HMGB2, HMGCLL1, HMOX1, HMOX2, HNRNPA0, HNRNPA1, HNRNPA1L2, HNRNPA2B1, HNRNPA3, HNRNPC, HNRNPD, HNRNPDL, HNRNPF, HNRNPH1, HNRNPH3, HNRNPK, HNRNPL, HNRNPM, HNRNPU, HNRNPUL1, HNRNPUL2, HP, HRG, HRNR, HS2ST1, HSD17B10, HSD17B12, HSP90AB1, HSPA1A, HSPA5, HSPA8, HSPA9, HSPB1, HSPD1, HSPG2, IDH3B, IGSF3, IGSF5, IGSF8, IKBIP, ILF2, ILF3, IMMT, INTS6, IPO7, IQGAP1, ISL1, ITGA3, ITGA5, ITGA6, ITGAV, ITGB1, ITGB5, ITGB8, ITPR1, ITPR3, IVL, JAG1, JAGN1, JAM3, JOSD1, JUP, KAZN, KBTBD2, KDSR, KGD4, KHSRP, KIAA1958, KIAA2013, KPLCE, KPNA2, KPNB1, KPRP, KRT1, KRT10, KRT13, KRT14, KRT15, KRT16, KRT17, KRT19, KRT2, KRT27, KRT31, KRT4, KRT5, KRT6A, KRT6B, KRT72, KRT74, KRT77, KRT78, KRT84, KRT86, KRT9, LAMA2, LAMP1, LAMP2, LAS1L, LBR, LDB1, LDHA, LDLR, LETM1, LGALS1, LGALS3, LGALS7, LMAN1, LMAN2, LMAN2L, LMNA, LMNB1, LMNB2, LNPK, LOC102724594, LRBA, LRP1, LRPPRC, LRRC59, LUZP1, LYZ, M6PR, MAGT1, MAP2K7, MARCKS, MATR3, MBD2, MBLAC2, MBOAT7, MC2R, MCM7, MCU, MDH2, MDN1, MFGE8, MGST2, MGST3, MLEC, MMGT1, MMP14, MMRN2, MOB4, MOGS, MOV10, MPC2, MPDU1, MPZL1, MRPL11, MRPS7, MSANTD2, MT-CO2, MT-CO3, MT-ND2, MT-ND4, MTCH2, MTCL2, MTDH, MTX1, MTX2, MUC17, MUCL1, MVP, MYBBP1A, MYD88, MYH10, MYH16, MYH9, MYL1, MYL11, MYO15A, MYO1C, MYOF, NAALAD2, NACC2, NAT14, NCCRP1, NCEH1, NCKAP5, NCLN, NCOA2, NCOA6, NCSTN, NDC1, NDUFA13, NDUFA2, NDUFA3, NDUFA5, NDUFA6, NDUFA7, NDUFA8, NDUFA9, NDUFB1, NDUFB10, NDUFB3, NDUFB4, NDUFB6, NDUFB9, NDUFC1, NDUFC2, NDUFS1, NDUFS2, NDUFS3, NDUFS5, NDUFS6, NDUFS7, NDUFS8, NDUFV1, NDUFV2, NECTIN2, NF1, NIPSNAP1, NIPSNAP2, NKRF, NMBR, NME1, NNT, NOL9, NOMO1, NOMO2, NOMO3, NONO, NOP2, NOP56, NOP58, NOTCH3, NPAT, NPC1, NPM1, NPTN, NR2F1, NSDHL, NUCLEOLIN, NUDT21, NUP107, NUP155, NUP160, NUP205, NUP210, NUP35, NUP93, NUP98, NXF1, OAT, OCIAD1, OGDH, OGDHL, ORMDL1, ORMDL3, OSBPL7, OSBPL8, OSTC, P3H1, P4HA1, P4HA2, P4HB, PABPC1, PABPC3, PABPC4, PABPN1, PADI6, PARP1, PARP4, PBXIP1, PCDHB6, PCDHGA6, PCMT1, PCYOX1, PDHX, PDZD2, PEDS1, PEG3, PELP1, PEX11B, PEX14, PGAM5, PGRMC1, PGRMC2, PHB1, PHB2, PHC2, PHF10, PI15, PIAS3, PIGS, PIGT, PKM, PKP1, PLCG2, PLEC, PLOD1, PLOD3, PLP2, PLXNB2, PNPLA6, POF1B, POLR2A, POLR2B, POLR2E, PON2, POR, PPIA, PPIB, PRAF2, PRDX1, PRDX2, PREB, PRKDC, PROS1, PROX1, PRPF6, PRPF8, PRSS1, PRSS3, PSMD3, PTBP1, PTBP2, PTCD3, PTDSS1, PTDSS2, PTK7, PTPN23, PTPRF, PTPRJ, PTRH2, PUM3, PVR, PXMP2, QPCTL, RAB10, RAB11B, RAB14, RAB18, RAB1A, RAB1B, RAB21, RAB22A, RAB27A, RAB2A, RAB32, RAB35, RAB5C, RAB6A, RAB6B, RAB7A, RAB8A, RAB8B, RABL3, RAC1, RAC2, RACK1, RALA, RALB, RALY, RAN, RAP1A, RAP1B, RAP1GDS1, RAP2C, RASIP1, RBBP4, RBM14, RBM4, RBPMS2, RDH10, RDH11, RDH13, RETSAT, RGPD1, RGS16, RHOA, RHOB, RHOC, RIOX1, RPF2, RPL10, RPL10A, RPL10L, RPL11, RPL12, RPL13, RPL13A, RPL14, RPL15, RPL17, RPL18, RPL18A, RPL19, RPL21, RPL22, RPL23, RPL24, RPL26L1, RPL27, RPL27A, RPL28, RPL29, RPL3, RPL30, RPL32, RPL34, RPL35, RPL35A, RPL36, RPL36AL, RPL37A, RPL38, RPL4, RPL5, RPL6, RPL7, RPL7A, RPL8, RPL9, RPLP0, RPLP1, RPLP2, RPN1, RPN2, RPRD1B, RPRD2, RPS11, RPS12, RPS13, RPS14, RPS15, RPS15A, RPS16, RPS17, RPS18, RPS2, RPS20, RPS23, RPS24, RPS25, RPS27A, RPS27L, RPS28, RPS29, RPS3, RPS3A, RPS4X, RPS5, RPS6, RPS8, RPS9, RRAS, RRP12, RSL1D1, RTN3, RTN4, RTRAF, RUVBL1, RYR2, S100A11, S100A7, S100A8, S100A9, SACM1L, SALL4, SAR1A, SBSN, SCAMP1, SCAMP2, SCAMP3, SCAMP4, SCARB2, SCCPDH, SCD5, SCFD1, SCML2, SCNN1D, SDHA, SDHB, SEC11A, SEC22B, SEC61A1, SEC61A2, SEC61B, SEC61G, SEC62, SEC63, SEL1L, SENP3, SERPINB12, SERPINB3, SERPINB4, SERPINB5, SERPINH1, SF3B1, SF3B3, SFN, SFPQ, SFXN1, SFXN3, SGPL1, SH2D6, SH3RF3, SHOX2, SHROOM3, SIGMAR1, SKOR2, SLC12A2, SLC12A4, SLC16A1, SLC1A5, SLC25A1, SLC25A10, SLC25A11, SLC25A12, SLC25A13, SLC25A18, SLC25A20, SLC25A24, SLC25A3, SLC25A5, SLC25A6, SLC29A1, SLC2A2, SLC30A5, SLC35B1, SLC35B2, SLC39A14, SLC39A7, SLC3A2, SLC44A1, SLC75A1, SLC7A5, SLIRP, SLMAP, SMARCA2, SMARCA4, SMARCB1, SMARCC1, SMARCC2, SMARCD1, SMARCD2, SMARCD3, SMARCE1, SMIM12, SMPD4, SMTN, SNRNP200, SNRPD1, SNRPD3, SOAT1, SORL1, SPCS1, SPCS2, SPCS3, SPRR3, SPTAN1, SPTBN1, SPTLC1, SPTLC2, SQOR, SRPRA, SRPRB, SRSF1, SRSF10, SRSF3, SRSF4, SRSF6, SRSF7, SRSF9, SSBP2, SSBP3, SSR1, SSR4, STARD3NL, STIM2, STOML2, STRN, STRN3, STT3A, STT3B, STX4, STX6, STX7, SUN2, SURF4, SYDE1, SYMPK, SYNCRIP, SYNE1, SYNE2, SYNGR2, SYNJ2BP, TACC3, TACSTD2, TAF15, TAPBP, TAPBPL, TARDBP, TBC1D3D, TBL2, TCEA2, TDRD12, TECR, TENM3, TEX10, TEX2, TFRC, TGM3, TIA1, TIAL1, TIMM50, TJP1, TLN1, TLX2, TM7SF2, TM9SF2, TM9SF3, TM9SF4, TMCC1, TMCO1, TMED1, TMED10, TMED2, TMED3, TMED4, TMED7, TMED9, TMEM100, TMEM109, TMEM165, TMEM167A, TMEM205, TMEM214, TMEM230, TMEM245, TMEM258, TMEM33, TMEM41B, TMEM43, TMEM97, TMPO, TMT1B, TMTC3, TMUB1, TMX1, TMX2, TMX3, TMX4, TNFRSF25, TNKS, TNNT3, TNPO1, TOMM20, TOMM22, TOMM40, TOMM70, TOR1AIP1, TOR1AIP2, TPD52, TPI1, TPM1, TPM3, TPP1, TRA2A, TRA2B, TRABD, TRAPPC14, TRAPPC3, TRAPPC5, TRAPPC9, TRIM21, TRIM72, TRMT9B, TRMU, TSPAN3, TSPO, TTN, TUBA1B, TUBA1C, TUBB, TUBB2B, TUBB3, TUBB4B, TUFM, TUSC3, TXN, UBXN11, UFSP2, UNC45B, UQCR10, UQCRB, UQCRC1, UQCRC2, UQCRFS1, UQCRQ, USP11, USP20, USP31, UTP20, VAMP3, VAMP7, VAMP8, VAPA, VAPB, VCP, VDAC1, VDAC2, VDAC3, VEZT, VIM, VKORC1, VPS13D, VTI1B, VWA5B1, WDR18, WDR36, WDR44, WWC1, XPO1, XPR1, XRN2, YBX2, YIF1B, YIPF4, YWHAB, YWHAQ, YWHAZ, ZBTB38, ZFHX4, ZFPM1, ZMPSTE24, ZMYM3, ZMYND11, ZNF236, ZNF593, ZSWIM9

Column: can-24-0044_supplementary_tables_suppst.xlsx-ST9C_SCCOHT1_IPMS_interactions-Unnamed_2
Genes (938): A2ML1, AAAS, ABCA1, ABCC1, ABCD3, ABHD15, ABL2, ACADVL, ACAT1, ACTA1, ACTB, ACTG1, ACTL6A, ACTN2, ACTN4, ACTR2, ACTR3C, ADSS1, AFG2B, AFG3L2, AGAP2, AGK, AHNAK, AK1, AKAP8, ALAS1, ALB, ALDOA, ALOX12B, AMY1A, ANAPC1, ANKRD36, ANXA1, ANXA2, ANXA4, APMAP, APOBEC3B, APOD, APOL2, APOO, ARF4, ARG1, ARHGAP21, ARHGAP9, ARHGDIA, ARHGEF17, ARHGEF2, ARHGEF26, ARID1A, ARID1B, ARID2, ARPC2, ARPC4, ASPRV1, ATAD3A, ATAD3B, ATP13A1, ATP1A1, ATP1B1, ATP2A1, ATP2A2, ATP5F1A, ATP5F1B, ATP5F1C, ATP5F1D, ATP5ME, ATP5MF, ATP5MG, ATP5MK, ATP5PB, ATP5PD, ATP5PO, ATP6V1A, ATR, AZGP1, AZIN2, BCAP31, BICRA, BICRAL, BLMH, BPNT2, BRD7, BRD9, BRPF1, BSG, C1QBP, C2CD2L, C4A, CA2, CALML3, CALML5, CALR, CANX, CAP1, CAPG, CAPN1, CAPRIN1, CAPZA1, CAPZB, CASP14, CASP8AP2, CASQ2, CAT, CAV1, CAVIN1, CBR1, CCDC110, CCDC137, CCDC152, CCDC157, CCDC47, CCDC68, CCT2, CCT3, CCT5, CCT6A, CD47, CD9, CDC42, CDC50B, CDH20, CDSN, CELF1, CEND1, CENPV, CFAP65, CFL1, CFL2, CHCHD3, CHIC2, CHMP6, CIB3, CILP2, CISD1, CKAP4, CKM, CLIC1, CLIP1, CLTC, CLTCL1, CLU, CMPK1, CNKSR2, CNOT1, COA3, COL18A1, COL1A1, COL1A2, COL27A1, COL3A1, COL7A1, CORO1C, COX20, COX4I1, COX5A, COX5B, COX6C, COX7A2L, COX7C, COXFA4, CPA4, CPD, CPT1A, CRNN, CSE1L, CSTA, CSTB, CSTF1, CSTF2T, CSTF3, CTSD, CX3CL1, CYB5A, CYB5B, CYB5R1, CYB5R3, CYBC1, CYC1, CYFIP1, DAD1, DBI, DBN1, DCAKD, DCD, DDOST, DDRGK1, DDX17, DDX21, DDX39A, DDX3X, DDX5, DEK, DES, DHCR7, DHODH, DHX15, DHX9, DLAT, DLD, DLST, DMAC1, DMAC2L, DMKN, DNAH1, DNAJC1, DNAJC10, DNM1L, DOCK2, DPF2, DPM1, DPM3, DSC1, DSC3, DSG1, DSP, DSTN, DYNC1H1, DYNLL1, EBP, ECM1, EEF1D, EEF1G, EEF2, EFTUD2, EIF4A1, EIF6, ELAVL1, ELF1, EMC1, EMC2, EMC3, EMC7, EMC8, EMD, EML6, ENO1, ENO3, EPHA2, EPHX1, EPPK1, ERGIC1, ERH, ERI3, ERLIN1, ERLIN2, ESYT1, ETFDH, EVPL, EZR, F5, FABP5, FAF2, FARSA, FAT4, FBL, FBXW5, FLG, FLG2, FLNA, FSD1, FUBP1, FUBP3, FUS, FYTTD1, G3BP1, G3BP2, GABBR1, GALC, GALNT2, GALNT8, GANAB, GAPDH, GARIN1B, GARS1, GFUS, GGCT, GJA10, GLG1, GLI1, GLIS2, GLUL, GNAS, GNB3, GNB4, GNL3, GOLIM4, GPAT3, GPI, GPKOW, GPR75, GPX8, GSDMA, GSN, GSTP1, H1-4, H1-5, H2AC11, H2AC18, H2AX, H2AZ1, H2BC11, H2BC18, H3C1, H3C15, H4C1, HACD3, HADHA, HADHB, HAL, HBA1, HBB, HCAR2, HCCS, HDAC11, HECTD1, HIGD1A, HLA-C, HMGCS2, HMOX1, HNRNPA0, HNRNPA1, HNRNPA2B1, HNRNPA3, HNRNPC, HNRNPD, HNRNPDL, HNRNPF, HNRNPH1, HNRNPH2, HNRNPH3, HNRNPK, HNRNPL, HNRNPM, HNRNPR, HNRNPU, HNRNPUL1, HNRNPUL2, HRNR, HS2ST1, HSD17B10, HSD17B12, HSP90AA1, HSP90AB1, HSP90B1, HSPA1A, HSPA5, HSPA8, HSPA9, HSPB1, HSPD1, HYDIN, IDE, IGL, IGLON5, IKBIP, ILF2, ILF3, IMMT, IPO7, IRAG2, ITGA2, ITGA5, ITGAV, ITGB1, ITGB8, ITPR2, IVL, JCHAIN, JUP, KANK4, KBTBD2, KDM5D, KGD4, KHDRBS1, KHSRP, KIF1B, KLHL26, KNL1, KPLCE, KPNA2, KPNB1, KPRP, KRT1, KRT10, KRT13, KRT14, KRT16, KRT17, KRT18, KRT19, KRT2, KRT23, KRT27, KRT3, KRT31, KRT32, KRT34, KRT35, KRT39, KRT4, KRT5, KRT6A, KRT6B, KRT6C, KRT72, KRT74, KRT75, KRT77, KRT78, KRT79, KRT8, KRT80, KRT81, KRT82, KRT83, KRT84, KRT85, KRT86, KRT9, KRTAP16-1, KRTAP2-3, KTN1, LAMA2, LAMP1, LANCL1, LAS1L, LBR, LCE3D, LDB1, LDB3, LDHA, LDHAL6A, LDHB, LETM1, LGALS1, LGALS3, LGALS7, LIF, LMAN1, LMAN2, LMNA, LMNB1, LMNB2, LOC102724594, LRPPRC, LRRC15, LRRC59, LTA4H, LTF, LUZP1, LYG2, LYZ, MACROH2A2, MAD1L1, MAL2, MARCHF5, MATR3, MDH1, MGARP, MGAT2, MICAL1, MIF, MIS18BP1, MLEC, MMGT1, MMRN1, MMRN2, MOB4, MRPL17, MSANTD2, MSN, MT-ATP6, MT-CO2, MTCH2, MUC16, MUC5B, MUCL1, MYBBP1A, MYEF2, MYH1, MYH13, MYH3, MYH4, MYH7, MYH8, MYH9, MYL1, MYL10, MYL11, MYL12B, MYL6, MYL6B, MYOM2, NACC1, NACC2, NAP1L1, NAPA, NCCRP1, NCLN, NCSTN, NDUFA12, NDUFA13, NDUFA7, NDUFA8, NDUFA9, NDUFB10, NDUFB3, NDUFB4, NDUFB9, NDUFC1, NDUFC2, NDUFS1, NDUFS2, NDUFS3, NDUFS7, NDUFV1, NEB, NIPSNAP1, NIPSNAP2, NME1, NME3, NMNAT2, NOL9, NOMO2, NONO, NOP56, NOP58, NPM1, NRP1, NSF, NTPCR, NUCLEOLIN, NUDT16L1, NUDT21, NUP107, NUP155, NUP160, NUP205, NUP210, NUP93, NXF1, OCIAD1, OGDH, OGDHL, OLFM3, OR3A3, OR56A1, OSBPL8, OSM, P4HB, PABPC1, PABPC3, PADI3, PCBP1, PCBP2, PCDHA10, PCM1, PCMT1, PDCD11, PDE1A, PDIA3, PDLIM5, PDZD2, PELP1, PFN1, PGAM1, PGAM5, PGK1, PGK2, PGM1, PGRMC1, PGRMC2, PHB1, PHB2, PHF10, PHGDH, PIGR, PIK3AP1, PIP, PITPNM2, PKHD1, PKM, PKP1, PKP3, PLCD1, PLEC, PLG, PLP2, PLS3, PM20D1, PNP, POF1B, POLR2A, POLR2B, POLR2C, POLR2E, POLR2H, POLR2L, POR, PPIA, PPIB, PPL, PPP1CC, PPP2R1A, PRDX1, PRDX2, PRDX6, PRKDC, PRPF19, PRSS1, PRSS3, PSMA5, PSMA8, PTBP1, PTMA, PTRH2, PUF60, PWP2, PYCARD, PYGM, QKI, QSER1, RAB10, RAB11B, RAB14, RAB18, RAB1A, RAB1B, RAB2A, RAB2B, RAB5C, RAB6A, RAB7A, RAB8A, RAC2, RACK1, RALA, RAN, RAP1B, RAP1GDS1, RASIP1, RBBP4, RBL2, RBM14, RBM4, RBMX, RCC1, RGMA, RGPD4, RGS22, RHOC, RNH1, RPA1, RPAP2, RPL10A, RPL10L, RPL11, RPL12, RPL13, RPL14, RPL15, RPL17, RPL18, RPL18A, RPL19, RPL21, RPL22, RPL23, RPL24, RPL27, RPL28, RPL29, RPL3, RPL31, RPL34, RPL38, RPL4, RPL6, RPL7, RPL7A, RPL8, RPL9, RPLP0, RPLP2, RPN1, RPN2, RPRD1A, RPRD1B, RPRD2, RPS11, RPS12, RPS13, RPS14, RPS15, RPS15A, RPS16, RPS17, RPS18, RPS19, RPS2, RPS20, RPS23, RPS25, RPS27A, RPS27L, RPS29, RPS3, RPS4X, RPS4Y2, RPS5, RPS6, RPS8, RPS9, RTN4, RUVBL1, S100A11, S100A16, S100A3, S100A7, S100A8, S100A9, SAFB, SAFB2, SALL4, SAR1A, SARDH, SBSN, SCAF8, SCAMP3, SCARB2, SCCPDH, SDHA, SDHB, SDK2, SEC11A, SEC22B, SEC61A1, SEC61A2, SEC61B, SEC61G, SENP3, SERPINB12, SERPINB3, SERPINB4, SERPINB5, SERPINH1, SF3A1, SF3B2, SF3B4, SFN, SFPQ, SFXN1, SH2D6, SH3RF3, SHMT1, SHOX2, SHROOM3, SIAE, SIGMAR1, SLC12A7, SLC1A5, SLC25A1, SLC25A10, SLC25A11, SLC25A18, SLC25A3, SLC25A5, SLC25A6, SLC3A2, SLC4A7, SLC75A1, SLC7A5, SLF1, SMARCA4, SMARCB1, SMARCC1, SMARCC2, SMARCD1, SMARCD2, SMARCD3, SMARCE1, SMG1, SMIM13, SMIM20, SNRNP200, SNRPB, SNRPD1, SNRPD3, SORD, SPART, SPATA7, SPCS1, SPCS2, SPCS3, SPEG, SPG11, SPG21, SPIN3, SPOP, SPRR1B, SPRR2D, SRL, SRPRB, SRSF1, SRSF4, SRSF9, SSBP1, SSBP2, SSBP3, SSR1, SSR4, STAT1, STAT3, STATH, STOML2, STT3A, STT3B, STX4, SULT2B1, SUN2, SUPT6H, SYCP3, SYDE1, SYNJ2BP, TAF15, TARDBP, TBC1D10C, TBX4, TECR, TEKT5, TENM3, TERF2IP, TEX10, TF, TFRC, TGM1, TGM3, TGM4, THOP1, TIA1, TIAL1, TIMM50, TIMMDC1, TLN1, TM7SF2, TM9SF4, TMCO1, TMED10, TMED2, TMED3, TMED7, TMED9, TMEM109, TMEM33, TMEM43, TMEM97, TMPO, TMTC3, TMX1, TNNC1, TNNT3, TOMM22, TOMM40, TOMM70, TOR1AIP1, TP53BP1, TPD52, TPI1, TPM1, TPM2, TPM3, TPM4, TPP1, TPT1, TRAPPC14, TRAPPC5, TREX2, TRIM21, TRIM29, TRIM72, TRMT10B, TSPOAP1, TSPYL2, TTN, TUBA1B, TUBA1C, TUBA4A, TUBB, TUBB2A, TUBB3, TUBB4B, TUFM, TUSC3, TXLNB, TXN, TYMP, UBA1, UBP1, UNC13D, UQCR10, UQCRB, UQCRC1, UQCRC2, UQCRFS1, UQCRQ, USP5, UTRN, VAMP3, VAPA, VAPB, VCP, VDAC1, VDAC2, VDAC3, VEZT, VIM, VPS13D, WDR1, WDR18, WDR35, WDR36, WFIKKN1, WSB1, YBX3, YWHAB, YWHAE, YWHAG, YWHAQ, YWHAZ, ZCCHC3, ZFPM1, ZG16B, ZNF470, ZNF512, ZNF805, ZRANB1, ZSWIM2, ZSWIM9

Column: can-24-0044_supplementary_tables_suppst.xlsx-ST9D_COV434_IPMS_interactions-Unnamed_2
Genes (858): AAAS, ABCA1, ABCB7, ABCC1, ABCC4, ABL2, ACTA1, ACTA2, ACTB, ACTBL2, ACTC1, ACTG1, ACTL6A, ACTN2, ACTN3, ADGRL2, AFG3L2, AGAP2, AHNAK, AHNAK2, ALB, ALDOA, ALK, AMPD2, ANKRD36, ANXA1, ANXA2, ANXA4, API5, APMAP, APOD, APOL2, ARG1, ARHGAP9, ARHGEF17, ARID1A, ARID1B, ARID2, ASCC2, ATAD3A, ATAD3C, ATP13A1, ATP1A1, ATP2A2, ATP5F1A, ATP5F1B, ATP5F1C, ATP5ME, ATP5MG, ATP5MK, ATP5PB, ATP5PD, ATP5PO, ATP6V0D1, ATP9A, AZGP1, B3GAT3, BCAP31, BCL7B, BICRA, BICRAL, BIN3, BLMH, BNIP1, BRD7, BRD9, BRI3BP, BUB3, BZW1, C19orf81, C1QBP, C2CD2L, C4A, CAD, CALML3, CALML5, CANX, CAPN1, CAPRIN1, CASP14, CASP8AP2, CAT, CBX8, CCDC137, CCDC15, CCDC157, CCDC171, CCDC47, CCDC73, CCT2, CCT3, CCT4, CCT5, CCT6A, CCT8, CD9, CDC26, CDC42, CDSN, CELF1, CEP170, CFL2, CHML, CHST8, CILP, CKAP4, CKM, CLASRP, CLCF1, CLTC, CLU, COL13A1, COL1A1, COL1A2, COL7A1, CORO1A, COX4I1, COX5B, COX6C, COXFA4, CPAP, CPSF6, CRISPLD1, CRTAP, CRTC3, CRYAB, CSE1L, CST6, CSTA, CSTF1, CSTF2T, CSTF3, CTSD, CX3CL1, CYB5B, CYB5R1, CYB5R3, CYC1, DAD1, DAZAP1, DCD, DDOST, DDRGK1, DDX1, DDX17, DDX18, DDX21, DDX39A, DDX3X, DDX5, DERL1, DHCR7, DHRS7B, DHX15, DHX9, DISP2, DLST, DMKN, DNAJB11, DNTTIP2, DOLPP1, DOT1L, DPF1, DPF2, DPM1, DPM3, DSC1, DSC3, DSG1, DSP, DYNLL1, E2F8, EAF2, EEF1A1, EEF1D, EEF1G, EEF2, EEFSEC, EFTUD2, EIF2S1, EIF2S3, EIF4A1, EIF4A3, EIF4E, ELAVL1, ELL, EMC1, EMC2, EMC3, EMC7, EMC8, EMD, EML6, ENO1, EPHA7, EPHX1, EPRS1, ERH, ERLIN2, ESF1, ESYT1, ETFDH, FABP5, FANCG, FARSA, FAT4, FBL, FBLL1, FBN2, FDFT1, FLG, FLG2, FLNA, FMR1, FUBP1, FUBP3, FUS, FUT8, FXR1, FYTTD1, G3BP1, G3BP2, GALC, GANAB, GAPDH, GATAD2A, GATAD2B, GLE1, GLG1, GLI1, GLRX3, GMDS, GNAS, GNB1, GPC4, GPR75, GSDMA, GSS, H2AC11, H2AZ1, H2BC11, H2BC18, H3-5, H3C15, H4C1, HACD3, HADHA, HADHB, HBA1, HBD, HCCS, HDAC1, HDAC11, HDAC2, HELLS, HERC2, HLA-C, HMOX1, HNRNPA0, HNRNPA1, HNRNPA2B1, HNRNPA3, HNRNPAB, HNRNPC, HNRNPCL4, HNRNPD, HNRNPDL, HNRNPF, HNRNPH1, HNRNPH2, HNRNPH3, HNRNPK, HNRNPL, HNRNPM, HNRNPR, HNRNPU, HNRNPUL1, HNRNPUL2, HRG, HRNR, HSD17B11, HSD17B12, HSP90AB1, HSPA1A, HSPA1L, HSPA5, HSPA8, HSPA9, HSPB1, HSPD1, HTRA2, ICE1, IDH2, IGF2BP1, IGL, IGLL5, IKBIP, IL6ST, ILF2, ILF3, IMMT, IPO5, IQGAP1, ISL2, ITPR1, JAGN1, JUP, KAT2A, KBTBD2, KDM6A, KHDRBS1, KHSRP, KIF13A, KIF26B, KIF5C, KLHDC8B, KLHL15, KMT2C, KMT2E, KPLCE, KPNA2, KPNA7, KPNB1, KPRP, KRT1, KRT10, KRT12, KRT13, KRT14, KRT15, KRT16, KRT17, KRT2, KRT24, KRT27, KRT3, KRT31, KRT33B, KRT34, KRT4, KRT5, KRT6A, KRT6B, KRT6C, KRT72, KRT73, KRT74, KRT77, KRT78, KRT79, KRT80, KRT81, KRT82, KRT85, KRT86, KRT9, LACTB, LAMA2, LAMP1, LANCL1, LAS1L, LBR, LDB1, LDHA, LDHAL6A, LETM1, LGALS1, LGALS7, LIF, LIMS1, LMAN1, LMAN2, LMNA, LMNB1, LMNB2, LMO3, LMO7, LMX1A, LOC102724594, LRPPRC, LRRC15, LRRC59, LTF, LUZP1, MACF1, MAGT1, MAP2K7, MARCHF5, MARCKS, MATR3, MBIP, MBOAT7, MDN1, MID1, MKI67, MLEC, MLLT10, MMGT1, MMRN2, MOGS, MPDU1, MPG, MSANTD2, MT-CO2, MTA1, MTA2, MTCL2, MTHFD2, MUCL1, MXRA5, MYH1, MYH2, MYH4, MYH7, MYH8, MYL1, MYL6B, MYO15A, MYOF, MYOM3, MYOZ1, NACC1, NACC2, NCCRP1, NCLN, NCOA6, NCSTN, NDC1, NDFIP1, NDUFB9, NDUFC1, NDUFC2, NDUFS1, NDUFS2, NDUFS3, NDUFV1, NEB, NIPSNAP1, NIPSNAP2, NME1, NOL9, NOMO1, NOMO2, NONO, NOP14, NOP56, NPHP3, NPM1, NR2F1, NRM, NSA2, NTS, NUAK1, NUCLEOLIN, NUDT16L1, NUDT21, NUMA1, NUP107, NUP155, NUP160, NUP205, NUP210, NUP214, NUP35, NUP88, NUP93, NUP98, NXF1, OBSCN, OCRL, OGDH, OSM, OSTC, OTX1, P2RY1, P3H1, P4HB, PABPC1, PABPC3, PABPN1, PARP1, PAXIP1, PBRM1, PCBP1, PCBP2, PCM1, PCMT1, PCNX1, PDE4D, PDE7A, PDE8A, PDLIM5, PDZD2, PELP1, PGAM5, PGK1, PGRMC2, PHB1, PHB2, PHF10, PHF6, PIGS, PIGT, PIP, PKM, PKP1, PLD3, PLEC, PLGRKT, PM20D1, PNPLA6, POF1B, POLR2A, POLR2B, POLR2C, POLR2E, POLR2H, POLR2L, POR, PPIA, PPIAL4A, PPIB, PPP1CB, PPP1CC, PPP1R14B, PRDX1, PREB, PRH1, PRKDC, PRMT1, PRPF19, PRSS1, PRSS12, PRSS3, PSMA5, PTBP1, PTRH2, PUF60, QKI, QPCTL, RAB10, RAB11B, RAB14, RAB18, RAB1A, RAB1B, RAB21, RAB2A, RAB2B, RAB5C, RAB6A, RAB7A, RAB8B, RAC2, RACK1, RALA, RALY, RAN, RAP1B, RAP1GDS1, RAP2B, RASIP1, RBBP4, RBBP5, RBBP7, RBFOX1, RBM12B, RBM14, RBM4, RBM45, RBM6, RBMX, RCC2, RDH10, RDH11, RHOC, RIMS4, RIOX1, RNMT, RPAP2, RPL10, RPL10A, RPL10L, RPL11, RPL12, RPL13, RPL14, RPL15, RPL17, RPL18, RPL18A, RPL19, RPL21, RPL22, RPL23, RPL24, RPL27, RPL27A, RPL28, RPL3, RPL34, RPL36, RPL36AL, RPL38, RPL4, RPL6, RPL7, RPL7A, RPL8, RPL9, RPLP0, RPLP2, RPN1, RPN2, RPRD1A, RPRD1B, RPRD2, RPS11, RPS13, RPS14, RPS15, RPS15A, RPS16, RPS17, RPS18, RPS2, RPS20, RPS23, RPS25, RPS27A, RPS27L, RPS3, RPS4X, RPS4Y2, RPS5, RPS6, RPS8, RPS9, RPSA, RRP1B, RTCB, RTRAF, RUVBL1, RWDD4, S100A2, S100A8, S100A9, SAFB, SAFB2, SALL4, SAR1A, SAR1B, SBSN, SCAI, SCAMP1, SCAMP2, SCAMP3, SCARB2, SCCPDH, SCD, SCN11A, SCN9A, SDHA, SEC11A, SEC22B, SEC61A1, SEC61B, SEC61G, SEC63, SENP3, SEPTIN5, SERPINB12, SERPINB3, SERPINH1, SF1, SF3B1, SFN, SFPQ, SFXN1, SGPP1, SH3RF3, SHMT1, SHOX2, SHROOM3, SIGMAR1, SIK3, SLC12A2, SLC12A4, SLC16A1, SLC1A5, SLC25A11, SLC25A3, SLC25A4, SLC25A5, SLC27A6, SLC38A2, SLC3A2, SLC75A1, SLC7A5, SMARCA4, SMARCB1, SMARCC1, SMARCC2, SMARCD1, SMARCD2, SMARCD3, SMARCE1, SMPD4, SNRNP200, SNRPA1, SNRPB, SNRPD1, SNRPD3, SNX27, SORBS1, SOX17, SPATA7, SPCS1, SPCS3, SPECC1, SPG11, SPOP, SPRR1B, SRP14, SRP68, SRP9, SRPRA, SRPRB, SRRD, SRSF1, SRSF10, SRSF3, SRSF4, SRSF6, SRSF9, SSBP1, SSBP3, SSR1, SSR4, STAMBP, STOML2, STRN3, STT3A, STT3B, STX3, STXBP3, SUB1, SUN2, SUPT6H, SURF4, SYCP2L, SYDE1, SYNCRIP, SYNE2, SYNGR2, SYPL1, TAF15, TARDBP, TBC1D10C, TBL2, TCEA2, TCP1, TDRD15, TECR, TENM3, TEX10, TFRC, TGM1, TGM3, THSD7A, TIA1, TIAL1, TJP1, TM7SF2, TM9SF4, TMCO1, TMED1, TMED10, TMED2, TMED7, TMED9, TMEM100, TMEM109, TMEM167A, TMEM33, TMEM97, TMPO, TMSB4X, TMUB1, TMX1, TMX4, TNKS, TNPO1, TOMM40, TOMM70, TOR1AIP1, TP53BP1, TPI1, TPM1, TPM2, TPM3, TPR, TRA2A, TRA2B, TRIM21, TRIM28, TRIM72, TRRAP, TTN, TUBA1B, TUBA1C, TUBA3E, TUBB, TUBB4A, TUBB4B, TUFM, TUSC3, TXN, U2AF2, UNC45B, UQCRC1, UQCRC2, UQCRFS1, USP11, VAMP3, VAPA, VAPB, VARS1, VDAC1, VDAC2, VDAC3, VEZT, VIM, VPS13D, WDR18, WDR36, WDR5, WHRN, XRCC6, YBX1, YEATS2, YIPF4, YLPM1, YWHAB, YWHAQ, YWHAZ, ZC3H12C, ZFC3H1, ZFPM1, ZKSCAN5, ZNF384, ZNF470, ZNF512, ZNF594, ZNF770, ZNRD2, ZSCAN1, ZZZ3
